Paper: PMC10752586 (part 1 of 3)
Gene lists read by software from the paper's tables and supplementary files (Rummagene). Names were converted to human gene symbols, whatever the organism studied; row order is not kept.

Column: elife-87751-fig1-data3.xlsx-Quail_MBH_Rhythm-Unnamed_1; elife-87751-fig1-data1.xlsx-Exp1-MBH_EdgR-Gene_ID
Caption: Biodare2.0 analyses of seasonal mediobasal hypothalamus (MBH) transcripts
Genes (908): A4GALT ABCC10 ABCC3 ABCC6 ABCC9 ABI3 ABI3BP ABTB1 ACAN ACKR4 ACSM5 ADAMTS20 ADAMTSL1 ADGRG6 AFDN AFG2B AFTPH AGBL2 AGBL5 AGR3 AGRP AGTR1 AHDC1 AHRR AIFM3 AKAP13 AKAP8 AKNA ALB ALDH1A1 ALDOB ALMS1 ALOX5 ALOX5AP ALX4 AMMECR1 AMMECR1L AMPD2 ANK1 ANKDD1B ANKFN1 ANKRD13B ANKRD24 ANKRD39 AP1S2 AP1S3 APBB1IP APCDD1L APOA1 AQP7 AQP9 AREL1 ARHGAP15 ARHGAP36 ARHGAP45 ARHGEF39 ARL2 ARMC3 ARMH1 ARPP21 ARSJ ASAP3 ASB10 ASB7 ASZ1 ATP10D ATP12A ATP8A2 ATP8B3 ATR ATXN1L AVP AVPR2 BAAT BAG4 BAK1 BARX1 BARX2 BBOF1 BCDIN3D BCHE BCL6 BCO1 BEND2 BEND4 BFSP1 BMF BMP8A BORA BORCS6 BRCA2 BRD2 BTC BTN1A1 C10orf67 C11orf97 C15orf62 C17orf58 C18orf63 C1S C21orf58 C6 CA14 CA6 CABLES2 CALCRL CAPN6 CAPS2 CAPSL CARD19 CARD9 CARMIL3 CASP2 CASP7 CASS4 CATSPERE CBLN2 CCDC102B CCDC122 CCDC17 CCDC57 CCDC73 CCK CCKAR CCL26 CCNJ CCR2 CCR5 CD101 CD200 CD244 CD274 CD34 CD36 CD3E CD7 CD74 CDC45 CDC7 CDCP2 CDH23 CDIPT CDK1 CDK19 CDK5R2 CDK7 CDKL5 CENPE CENPQ CEP170B CEP95 CEP97 CERS3 CFAP221 CFAP54 CFAP65 CFAP69 CFAP92 CFAP96 CFTR CGA CHADL CHDH CHRD CHRDL2 CHRNB3 CHST9 CHSY3 CKAP5 CLBA1 CLCN2 CMBL CMKLR2 CNGA2 CNMD CNTNAP2 COG3 COL10A1 COL15A1 COL16A1 COL1A1 COL20A1 COL26A1 COL27A1 COL4A5 COL6A2 COL6A3 COL9A2 COMMD3 COPRS CORIN CPA6 CPEB1 CPED1 CPQ CRB1 CRHBP CRISPLD1 CRYGN CSF1 CSGALNACT1 CSPP1 CSRNP1 CSTA CTBS CTC1 CTNNA2 CTPS2 CX3CL1 CYP19A1 CYP27C1 CYP2U1 CYTH4 DAAM2 DAB2IP DAPK2 DAPK3 DAZL DBF4B DCLK1 DCLRE1C DCST2 DDRGK1 DDX59 DEAF1 DENND6A DEUP1 DHDH DIO2 DIO3 DIS3L DLL4 DLX2 DNAH11 DNAI3 DNAI4 DNAJB1 DNMBP DOCK5 DOCK8 DOT1L DPH6 DRC4 DRD2 DSE DSG2 DUS3L DUS4L DYNLT5 E2F7 EBF2 ECM1 ECT2 EFCAB3 EHHADH EIF2B3 ELAPOR1 ELP4 ENTPD1 ENTREP1 EPHA5 EPHA8 EPN3 EPYC ERG ERN1 ESPL1 ESRP1 ETNPPL ETV7 EVA1A EXD1 EXTL3 EYA1 EYA2 EYA4 F5 FABP9 FAM110A FAM124B FAM131B FAM219A FAM222A FAM234B FAM237A FAM3D FANCE FAP FARP2 FAS FASLG FASTKD1 FBLIM1 FBLN2 FBLN7 FBN2 FCHSD1 FCRL4 FERMT1 FES FGF22 FGFR2 FGFR4 FGG FKBP1B FKBP5 FKBP6 FLNA FMNL2 FNDC5 FNDC7 FOXG1 FOXP1 FRMD1 FRMD5 FRMPD1 FSHR FZD10 FZD6 GABRA4 GABRP GAL GALNT15 GASK1A GATAD2B GBP7 GCNA GCNT1 GDA GDNF GEMIN6 GFAP GFI1B GGT5 GIPC3 GJA3 GJA4 GJA5 GJA9 GJC3 GLOD4 GLP2R GNA14 GNG11 GPATCH11 GPKOW GPR4 GPR65 GRAPL GREM1 GRHL2 GRHL3 GRIA3 GRID2IP GRIK1 GRIN2C GRK6 GRM2 GSDMA GSTCD GTSE1 HACD1 HACL2 HAO1 HAPLN2 HAUS8 HBA1 HFM1 HHLA2 HIC1 HMX3 HNF4G HPDL HPS5 HSDL2 HSPA2 HSPB2 HSPB9 HTR7 HTRA2 HYKK IFI6 IFNLR1 IGF2BP3 IGFBP3 IGFN1 IGLL1 IGSF9 IGSF9B IKZF1 IL11RA IL18 IL18R1 IL36R IL6R INPP1 INTS14 IQCC IQCH IQCM IRAG1 IRAK4 IRF6 ISX ITGB4 ITPKA ITPRIP JPH1 KATNIP KCNE2 KCNIP1 KCNJ16 KCNK4 KCNMB1 KCNT1 KCTD19 KDF1 KIAA1614 KIF19 KIF23 KIF2C KIFBP KIFC1 KIFC2 KLB KLF10 KLHL25 KMT2C L3MBTL4 LAMB1 LAMB4 LARGE2 LAS1L LCAT LDLRAD3 LEFTY1 LHX4 LIM2 LIMCH1 LIMK2 LIPE LITAF LMBR1L LNX1 LPAR3 LPIN1 LPXN LRCH1 LRP2BP LRP4 LRR1 LRRC34 LRRC47 LRRC9 LRRFIP1 LRRK1 LSM14A LYPD6B LYSET LYSMD3 MAN2A1 MAP3K12 MAP3K2 MAP3K8 MAP7D1 MAPK13 MAPK8IP1 MAPT MASTL MATN2 MBL2 MCM2 MCMDC2 MDK MECP2 MED13 MEI1 MFAP5 MGAT4C MICALL2 MID1 MINDY1 MINDY4B MITF MKI67 MKX MLIP MLN MMAA MMEL1 MOG MOGS MORN3 MOXD1 MPP4 MTBP MTCP1 MTMR10 MUC2 MX1 MYBL1 MYH15 MYH7 MYO18B MYO5C MYO7A MYO9A MYOM2 MYOZ2 MYPN NAA40 NADK NAGLU NARF NARS2 NATD1 NBEAL2 NCAPH NCAPH2 NCEH1 NCF4 NDUFS3 NEB NECAB1 NECAB2 NEK1 NEMP2 NEU3 NFXL1 NHSL3 NIF3L1 NME6 NMU NMUR1 NOBOX NOD1 NPHP3 NPR3 NPY NR4A2 NUDT13 NUP133 NUP188 NYX OCA2 ODF2L OGG1 OLFML2A ORC5 OSBPL1A OSGIN1 OSMR OSTN OTOGL OTOS OVCH1 P2RY1 P2RY13 P2RY14 P3H1 PAK2 PAK4 PAQR8 PARP14 PAX3 PCBP3 PCM1 PDCD1LG2 PDE8B PDYN PDZK1IP1 PEAK3 PFKFB1 PGC PGGHG PGM3 PHEX PI16 PIEZO1 PIGP PIK3C2G PIK3R5 PIMREG PINLYP PITX1 PJVK PKN2 PLA2G3 PLA2G4B PLB1 PLCB2 PLCD3 PLCH1 PLCXD1 PLEKHF1 PLEKHG3 PLIN5 PLP1 PLS1 PLXDC1 PML PMM2 PNPLA6 PODN POGLUT3 POLL POLN POMC PP2D1 PPFIA1 PPP1R12A PRC1 PRCP PRDM14 PRLHR PROC PRODH PROSER1 PRR18 PRR5L PRSS57 PTBP3 PTCD1 PTER PTGDS PTHLH PTK7 PTPN13 PTPRQ PVALB QRFPR QRICH2 RAB34 RAB37 RACGAP1 RAD21L1 RAD51 RAD54B RAI1 RALBP1 RAMP3 RASA4B RASAL1 RASD1 RASSF6 RBL1 RBM47 RBP1 RD3L REC8 REEP3 RETREG3 RFWD3 RGPD1 RGS1 RGS11 RGS19 RGS22 RHOBTB1 RHOH RIC1 RIMBP3C RIMOC1 RIPK4 RMND1 RNASEL RNF122 RNF130 RNF144B RNF175 RNF43 RNF8 ROBO4 RPA3 RPE65 RPH3A RPP38 RSKR RTEL1 RUNX1 S100A1 S100A12 SAMD9L SBF1 SCARA3 SCARA5 SCN11A SCUBE2 SCUBE3 SEC14L2 SEC14L3 SEMA3F SERINC2 SERINC4 SERPINB1 SESN2 SETD4 SFI1 SFT2D3 SFXN2 SH2D2A SH3TC2 SH3YL1 SHH SHOC1 SHROOM1 SINHCAF SIPA1L1 SIRPA SKAP1 SLC12A3 SLC13A5 SLC16A12 SLC24A5 SLC25A21 SLC25A30 SLC25A40 SLC26A8 SLC30A8 SLC34A2 SLC35E2B SLC35G1 SLC36A4 SLC37A2 SLC38A4 SLC41A2 SLC66A2 SLC6A17 SLC6A20 SLC7A2 SLCO1C1 SLN SLX4 SMAD4 SMARCD3 SMC2 SMPDL3B SNED1 SNX16 SNX19 SOAT1 SOCS3 SPATA1 SPATA18 SPHK1 SPI1 SPINK7 SPNS3 SPO11 SPP1 SPSB4 SPTBN5 SRRM4 ST8SIA3 STARD13 STARD8 STAT2 STK31 STKLD1 SULT1C3 SYCP1 SYNJ2 SYNPO SYT15 SYTL3 TAC1 TAF4B TASOR2 TBC1D2B TBC1D5 TBL3 TBX1 TBXA2R TC2N TCF12 TCF7L1 TCF7L2 TDRD1 TDRD12 TEC TEK TEKT2 TEKT3 TENT5C TESMIN TFAP2B TFPI TG TGM6 THAP11 THPO THSD1 THSD4 TJP2 TLCD3B TLR3 TM4SF19 TMC1 TMC5 TMC7 TMCC1 TMEM116 TMEM119 TMEM200B TMEM255B TMEM26 TMEM268 TMEM45B TMEM87B TMLHE TMPRSS13 TMPRSS6 TMPRSS7 TMPRSS9 TNC TNFRSF6B TNFSF11 TNFSF13B TNIP3 TNNT3 TNS2 TOGARAM2 TOR1AIP2 TOX3 TP63 TP73 TPH2 TPTE TRAFD1 TRAP1 TRIM24 TRIM29 TRIM54 TRIM66 TRPC1 TRPM1 TRPS1 TRPV1 TSHB TSNAXIP1 TSPAN1 TSPAN19 TSPAN2 TTC29 TTC31 TTC6 TTC7A TTLL2 TTR TTYH3 TUB TXLNB TXNDC5 UBASH3A UBE2G1 UBE2L6 UBE2U UBE3D UFL1 UGT1A1 UIMC1 UNC13D UNC5A UNK USH2A USP51 VANGL1 VASN VCL VMO1 VMP1 VWA3B WASHC5 WDHD1 WDR31 WDR88 WFDC1 WNK4 WNT6 WNT7A WT1 XAF1 XKR5 XYLB YTHDF2 ZAR1 ZBTB17 ZBTB46 ZBTB7A ZC2HC1C ZC3H12D ZGRF1 ZIC4 ZMAT5 ZNF142 ZNF185 ZNF302 ZNF395 ZNF469 ZNF513 ZNF555 ZNF592 ZNF606 ZNF622 ZNF628 ZNF746 ZNF827 ZPBP

Column: elife-87751-fig1-data8.xlsx-ENCODE_ChIP-seq-Unnamed_3
Caption: enrichment analysis was conducted on significant MBH (Figure 1—source data 7) and pituitary gland (**Figure 1—source data 8**)  Transcription-binding motifs in the pituitary gland transcripts
Genes (16): BHLHE40 CEBPB CTCF E2F1 E2F4 JUN MAZ MEF2A MXI1 MYOD1 PRDM1 RFX5 SPI1 TF THAP1 ZKSCAN1

Column: elife-87751-fig1-data7.xlsx-Sheet1-Unnamed_3
Caption: regulation of photoperiodically regulated transcripts, transcription factor enrichment analysis was conducted on significant MBH (**Figure 1—source data 7**)  Transcription-binding motifs in the mediobasal hypothalamus transcripts
Genes (7): BCL11A CTCF E2F6 EGR1 MYOD1 TCF12 TF

Column: elife-87751-fig2-data2.xlsx-Sheet1-Unnamed_1
Caption: to hormonal and nutrient pathways indicating multiple upstream regulators are recruited to drive transcription (**Figure 2—source data 2**)  Follicle-stimulating hormone-β (FSHβ) promoter DNA motif and transcription-binding factors
Genes (62): ASCL1 ATF4 ATOH7 BHLHA15 DMRT3 DMRTA2 ESR1 ESR2 ESRRG FOXA1 FOXF2 FOXK1 FOXK2 FOXO3 GATA3 HESX1 HIC1 HOXA10 HOXD13 JUND LHX1 LHX9 MEF2A MEF2B MEF2C MEF2D MITF MYBL2 MYF5 MYOG NEUROD1 NFIL3 NKX6-1 NR2C1 NR2E1 NR2F2 NR3C1 NR4A1 NR4A2 NR5A1 OSR1 OTX2 PITX2 PRDM1 RELB SNAI1 SOX4 SOX8 SOX9 SREBF2 STAT3 STAT5A STAT6 TBX3 TCF3 TCF7L2 TFAP4 TFEB VDR YY2 ZBTB7A ZFX

Column: elife-87751-fig2-data2.xlsx-Sheet1-Unnamed_10
Genes (11): ESR1 ESR2 ESRRG GATA3 MEF2C NR4A1 NR4A2 NR5A1 STAT1 STAT3 TFAP4

Column: elife-87751-fig2-data2.xlsx-Sheet1-Unnamed_11
Genes (5): ESR1 GFI1 MEF2B MEF2D MYBL2

Column: elife-87751-fig2-data2.xlsx-Sheet1-Unnamed_12
Genes (21): DMRT3 DMRTA2 ESR1 FOXF2 FOXO3 GATA3 HESX1 HOXA10 HOXD13 LHX1 LHX9 NR2F2 NR5A1 OSR1 OTX2 PRDM1 SOX8 SOX9 TBX3 YY2 ZFX

Column: elife-87751-fig2-data2.xlsx-Sheet1-Unnamed_14
Genes (5): ESR1 ESR2 FOXA1 MYOG STAT3

Column: elife-87751-fig2-data2.xlsx-Sheet1-Unnamed_15
Genes (7): ATF4 FOXK1 FOXK2 FOXO3 SREBF2 TFEB VDR

Column: elife-87751-fig2-data2.xlsx-Sheet1-Unnamed_18
Genes (8): HOXA10 MEF2A MEF2B MEF2C MEF2D NR2C1 PRDM1 TFAP4

Column: elife-87751-fig2-data2.xlsx-Sheet1-Unnamed_19
Genes (5): FOS JUN MEF2A YY2 ZBTB7A

Column: elife-87751-fig1-data4.xlsx-16a_v_14a-Extended_Data_Table_4_-_Pituitary_16a_v_14a_GO_Pathways
Caption: gonadotropin-releasing hormone receptor and epidermal growth factor pathways are consistently observed across photoperiodic transitions (**Figure 1—source data 4**)  Seasonal pituitary gland gene ontology analyses
Genes (53): ABI2 ACSBG2 ANKIB1 ANKS1B AP1S3 ARHGAP29 ARHGEF11 ATG2B BCLAF3 CACNA1D CDK14 CHST13 CTNND1 CUX2 CYLD DBF4 DEPDC5 ELFN1 FAM117A FBH1 GABRP GLI2 GRIA4 HYCC2 KANK4 KCNS1 KIAA0232 LDLRAD3 LMO1 MEGF10 MTUS1 MYO7A NCKAP5 NLGN4X NUMB PDIK1L PEAK1 PECAM1 PEX5 PIP5K1A PLEKHS1 POSTN RBFOX3 SOX5 ST3GAL6 TMEM139 TRAF3 TRAF7 UBE2D1 USP54 ZDHHC16 ZNF185 ZNF648

Column: elife-87751-fig1-data4.xlsx-16a_v_14a-Unnamed_12
Genes (6): CACNA1D CTNND1 GLI2 GRIA4 NUMB UBE2D1

Column: elife-87751-fig1-data4.xlsx-14a_v_12a-Extended_Data_Table_4_-_Pituitary_14a_v_12a_GO_Pathways
Genes (110): ANKRD34B ASB6 ATL1 BAIAP2 BGLAP BMAL1 BOC CASKIN2 CBX6 CD44 CDYL CGA CLK4 COL14A1 COL26A1 COL5A1 COL6A3 CRB2 CRYAB CTNND1 CYLD DAB1 DENND2A DENND6B DISC1 DOCK1 DUSP16 EIF2AK2 ELFN1 FAM114A2 FSHB GRIA3 GRIP2 IGF2BP2 JAKMIP1 KANK4 KCNT1 KIAA0513 L3MBTL3 LMO1 LNX2 LRRFIP1 LRRFIP2 LSAMP MAP2K4 MAPT MBP MIIP MSANTD2 MYO5C MYO9A MYOCD MYRF NAV2 NCKAP5 NDRG4 NINJ2 NKD1 NOX4 NTNG1 NTS NUMB OPTC OTOS P4HA2 PAQR3 PCCA PCYT1A PDGFB PDIK1L PIK3C2G PIKFYVE PIP5K1A PLCB4 PLEKHM3 PLP1 POSTN PPCDC PRDM15 PRG4 PRR5 PTPRB RASSF8 RFX5 RIMS1 RNF213 RPGR SCUBE2 SGCZ SMURF2 SUSD1 SYNM TBC1D19 TBXAS1 TEDC1 TIAM2 TMEM139 TPPP3 TXLNA USP28 USP54 VILL WDPCP WDR17 WDR19 WDR73 WFDC1 ZBTB41 ZC3H18 ZNF827

Column: elife-87751-fig1-data4.xlsx-14a_v_12a-Unnamed_12
Genes (9): CGA COL14A1 DUSP16 EIF2AK2 MYO9A NTNG1 PDGFB PIK3C2G PLCB4

Column: elife-87751-fig1-data4.xlsx-14a_v_12a-Unnamed_13
Genes (8): CGA MAP2K4 MYO5C NKD1 PDGFB PIK3C2G PLCB4 PRR5

Column: elife-87751-fig1-data4.xlsx-12a_v_10a-Extended_Data_Table_4_-_Pituitary_12a_v_10a_GO_Pathways
Genes (45): ABCC9 ADAM22 ADAMTSL3 AFAP1 BCLAF3 BLVRA CAPRIN2 CD44 CDYL CELSR1 DNAJB4 EIF2AK2 GATA3 GRIA3 HECW1 JADE1 JAKMIP1 KCNC2 KLHL20 LCA5L LIMD2 LYSMD4 MAP2K4 MAP3K21 MCF2L MITF MYO9A NAGPA NINJ2 PACSIN3 PHKA1 PHLDB1 PLCB4 PLEK PPP4R1 PTPRM RASSF8 RBM47 SBF1 SLC25A26 TCEANC TRAF3IP2 WDR73 WDSUB1 ZNF821

Column: elife-87751-fig1-data4.xlsx-12a_v_10a-Unnamed_12
Genes (5): CD44 EIF2AK2 GRIA3 MAP2K4 PLCB4

Column: elife-87751-fig1-data4.xlsx-10a_v_8L-Extended_Data_Table_4_-_Pituitary_10a_v_8L_GO_Pathways
Genes (58): AJAP1 AMIGO2 ARFGAP1 ATL2 ATXN7L1 BLVRA BNC2 BRSK2 CASKIN1 CCDC18 CTNND2 DOCK10 EMCN EPB41 FBH1 FBXL20 FNBP4 GATA3 GLI3 GTF2I HAT1 IKZF2 ITGB7 KATNA1 KCNMA1 KLF12 LDB2 LGI1 LRRFIP1 MAPT MOB3B MPPE1 MTSS1 MTSS2 NADK NMRK1 NRG1 NUDT12 OPA1 PHKA1 PTPRD RASSF8 RBM47 RPH3AL SBF1 SIRT3 SLC26A5 SNPH SPO11 SSH3 STIM2 SYT14 TRMT11 TXNDC16 USP49 VPS13C WIZ ZNF148

Column: elife-87751-fig1-data4.xlsx-10a_v_8L-Unnamed_12
Genes (5): ARFGAP1 EPB41 GLI3 NRG1 PHKA1

Column: elife-87751-fig1-data4.xlsx-8L_v_10v-Extended_Data_Table_4_-_Pituitary_8L_v_10v_GO_Pathways
Genes (38): ACAP2 AGTPBP1 ANKS1B ARHGEF18 C2CD5 CACNA1D CDH18 CNTRL DOCK10 ELAVL2 ESYT2 FSHB GARRE1 GIGYF2 HYDIN IRAG1 KCNMA1 KCNQ2 KIF16B KIF1A KIF23 LMO3 MAST2 MEI1 MITF MON2 MTSS1 MYT1L OARD1 OPTN PICALM PLEKHA7 RAPGEF1 RHCE SGCG SIPA1L1 ST3GAL6 TNRC6C

Column: elife-87751-fig1-data4.xlsx-8L_v_10v-Unnamed_12
Genes (5): CACNA1D CDH18 KCNQ2 OPTN RAPGEF1

Column: elife-87751-fig1-data4.xlsx-12v_v_14v-Extended_Data_Table_4_-_Pituitary_12v_v_14v_GO_Pathways
Genes (22): ACOT9 ARID5B ARVCF ASAP2 ATOSB C2CD5 DAB1 DAP3 DGKB DNM1 EPHA5 GPRIN3 KCNAB2 KIF1A MORC2 PCDH15 PRG4 PRXL2C RIMS1 RIMS2 SPRY1 TJAP1

Column: elife-87751-fig1-data4.xlsx-14v_v_16v-Extended_Data_Table_4_-_Pituitary_14v_v_16v_GO_Pathways
Genes (48): ARFGAP1 ARVCF BAZ2B BLTP1 CADPS2 CAMK2G CLASP1 CLEC16A CREM DOCK10 DOCK7 DYNC1I1 ERBB4 ERC1 FARP2 FGD4 GLYR1 HMBOX1 IMPA1 KCNAB2 KIAA1217 KLF12 LHFPL2 LRRFIP2 LRRIQ1 MBD5 MTSS1 NCKAP5 NXPE3 PCM1 PEAK1 PHACTR1 PHF3 PIP5K1C PLXNB1 PPP1R13B RAB11FIP5 RALGPS2 RGS3 RNF44 SHANK2 SORBS2 STXBP3 TANC2 TNRC6B VAV2 ZBTB38 ZNF521

Column: elife-87751-fig1-data4.xlsx-14v_v_16v-Unnamed_12
Genes (7): ARFGAP1 CAMK2G CREM DYNC1I1 ERBB4 RGS3 VAV2

Column: elife-87751-fig1-data2.xlsx-16a_v_14a-Extended_Data_Table_2_-_MBH_16a_v_14a_GO_Pathways
Caption: Seasonal MBH gene ontology analyses
Genes (514): ABCC10 ABCC3 ABHD11 ABHD12B ACADSB ACCSL ADAMTS18 ADD2 AFAP1 AGBL5 AGR2 AGR3 AKAP7 AKIRIN2 ALB ALOX5AP AMIGO3 AMN ANKRD22 AP3B2 APBA3 APOA1 AREL1 ARHGAP28 ARHGEF2 ARL13B ARMC3 ASAP3 ASB7 ATP12A ATP6V1E1 ATP8B3 ATRNL1 AURKB AXIN1 BAG4 BARHL1 BCL2A1 BCL7B BEND2 BPHL BRAF BRD2 BST1 C11orf97 C12orf75 C15orf62 C17orf58 C1orf116 C5orf34 C7orf57 CABLES2 CAPN15 CARD10 CARD11 CARD9 CARS2 CASP6 CBLN2 CCDC122 CCDC141 CCDC157 CCDC17 CCDC186 CCDC57 CCKAR CCKBR CCL26 CCN5 CCNI CCT7 CD101 CD200R1 CD274 CDA CDC20 CDC27 CDK7 CDO1 CEP19 CEP250 CEPT1 CERS3 CFAP144 CFAP20DC CFAP298 CFAP68 CFAP74 CFAP92 CHRDL2 CHST2 CHST3 CLCC1 CLEC14A CLOCK CMPK2 CMTR1 CNPY2 COL20A1 COL27A1 COL4A5 COL5A2 COQ10B CORIN COX7A2L CPLX2 CPM CPS1 CRB1 CRBN CRYBB1 CRYGS CSF2RA CSF3R CSNK1D CSRP1 CYP27C1 DACH2 DAGLB DCDC1 DCHS1 DCLK1 DCP1A DDHD1 DDX5 DEAF1 DENND4C DENND6A DHDH DLGAP3 DLGAP4 DMBT1 DNAAF2 DNAI4 DNAJC12 DNAJC25 DNM1L DOP1B DOT1L DPH6 DSC1 DSE DSP DUS4L DZANK1 ECD ECE2 ECT2 EFHC2 EIF2B3 EIF3B ELMO3 EMB EMID1 ENO2 ENTPD1 ENTPD8 ENTREP1 EP400 EPHA5 ERG ERI3 ERN1 ERN2 ESRRB ETV7 EXD1 EXO1 EXOSC3 EXTL1 EYS FAM181B FAM184A FASTKD1 FASTKD3 FBLN2 FDFT1 FES FGG FGGY FHDC1 FNDC1 FNDC5 FOXN1 FOXO1 FSD1L FSHR FXYD2 FZD4 GASK1A GATAD2B GBE1 GDNF GJA4 GLT8D2 GNA14 GNAZ GNB1 GNPNAT1 GORASP2 GPATCH11 GPR160 GPR50 GPR52 GPR62 GRAMD1B GRIA1 GRIN1 GRIN2C GRIN3A GRK6 GRM2 GSDMA GSTA3 GSX1 HAO1 HAVCR1 HELB HES4 HESX1 HEXA HNF4G HNRNPA1 HOXD3 HPS6 HSPG2 HTRA2 HYLS1 IGF1R IGFBP4 IGFN1 IGSF9 IGSF9B IL31RA IL6R IQCC IQCM IRAG1 IRF6 IRX3 ISCA1 ITGA8 ITPKA KATNB1 KCTD17 KIAA0753 KIF19 KIF1A KIF23 KIF2C KIFC1 KYNU L3MBTL1 LAT2 LDB3 LGMN LIG1 LIMK2 LPAR3 LRRK1 LSM14A LTK LYPD6 LYST MALRD1 MAPK13 MARCO MARS2 MBL2 MCM2 MED15 MEOX2 METTL14 MLIP MMAB MORF4L2 MPP1 MPP4 MPP7 MRPS23 MSN MTAP MTHFS MUSTN1 MXD1 MYBPC3 MYO18B MYO1D MYO5B MYOZ2 NAGLU NALF2 NCKAP1L NDUFAF5 NDUFS3 NEB NEK6 NEU2 NIF3L1 NINJ1 NINJ2 NIPSNAP1 NKX2-4 NME5 NPM2 NPTX2 NPY NT5C3B NUB1 NUDT13 OCRL OIP5 OSGIN1 OTOG OVCH1 P3H1 P3H4 PAK4 PAQR3 PAQR8 PARD6B PARP9 PATL2 PCGF2 PDE8B PDIA5 PDPN PDZK1IP1 PEX3 PGAP3 PHEX PHOSPHO2 PI16 PIANP PIAS1 PIEZO1 PIGH PIGU PIH1D2 PLA2G3 PLB1 PLCXD1 PLEKHH2 PLP1 POLN POMT2 POU2AF1 PPEF2 PRDM14 PRDM8 PRKAR1A PRLR PRMT2IP PROC PRRC2B PTCHD3 PTGES2 PTGFR PTPRC PXDNL RAB32 RACGAP1 RAD21L1 RAD52 RAMP3 RARRES1 RASL10A RASSF6 RBM43 RD3L REC8 RFWD3 RGS19 RHBDF1 RHCE RHEX RHOBTB1 RIC1 RIMBP3C RIOK2 RIPK1 RNF130 RNF8 RPF1 RPGRIP1L RPS6KA3 RSPO4 RUFY3 RWDD2B SASS6 SCAMP2 SCARA3 SCN11A SDR42E1 SEMA3F SENP1 SENP2 SERINC2 SERPING1 SERTAD2 SESN2 SFXN2 SH2D4B SH2D6 SH3TC2 SHMT1 SIAH2 SIL1 SKAP1 SLC12A3 SLC19A2 SLC24A5 SLC25A40 SLC28A3 SLC66A2 SMARCD2 SMC2 SMIM24 SMOC1 SMURF2 SNTN SNX21 SOCS2 SOST SPATA16 SPATA18 SPI1 SPINK5 SPINK7 SPNS3 SPO11 SPTBN1 SRSF10 SRSF5 ST6GALNAC3 STARD4 STN1 STXBP5 SUZ12 SYCE3 SYPL2 TAAR9 TAF1B TANC2 TARBP1 TBC1D2B TCF12 TDRD5 TELO2 TESMIN TFPI TFPI2 THPO TLR3 TM4SF4 TMC5 TMEM116 TMEM130 TMEM161A TMEM161B TMEM229B TMEM45B TMPRSS2 TMPRSS6 TMX1 TNKS2 TNNC2 TNNI1 TNNT3 TOB1 TOM1L1 TOP3A TOR1AIP2 TP73 TPH2 TRABD2B TRAK1 TRIM13 TRIM54 TRIP13 TRPC1 TRPS1 TSEN2 TSHB TSPAN13 TTYH3 UBASH3A UBR3 UGT1A1 UNK UPP2 USP51 VANGL1 VASN VEGFD VENTX WDR27 WDR88 WNK4 XKR5 XYLB ZAR1 ZBTB10 ZBTB17 ZBTB6 ZBTB7A ZC3H11A ZC3H11D ZC3H12D ZCCHC7 ZFAND1 ZMAT5 ZNF395 ZNF513

Column: elife-87751-fig1-data2.xlsx-16a_v_14a-Unnamed_12
Caption: Seasonal MBH gene ontology analyses
Genes (7): ALOX5AP AXIN1 BCL2A1 BRAF GRIN2C GRM2 MAPK13

Column: elife-87751-fig1-data2.xlsx-16a_v_14a-Unnamed_13
Caption: Seasonal MBH gene ontology analyses
Genes (10): DCP1A FZD4 GRIN1 GRIN2C IGF1R PRKAR1A RGS19 RIPK1 RPS6KA3 TP73

Column: elife-87751-fig1-data2.xlsx-16a_v_14a-Unnamed_14
Caption: Seasonal MBH gene ontology analyses
Genes (13): BAG4 BRAF CASP6 CCKBR GNB1 GRIN1 GRIN3A ITGA8 PRLR RGS19 SMARCD2 SMURF2 SPI1

Column: elife-87751-fig1-data2.xlsx-16a_v_14a-Unnamed_15
Caption: Seasonal MBH gene ontology analyses
Genes (11): BRAF CSNK1D FOXO1 GDNF GNB1 GRIA1 GRIN1 GRIN3A GRK6 IL6R PTGFR

Column: elife-87751-fig1-data2.xlsx-16a_v_14a-Unnamed_16
Caption: Seasonal MBH gene ontology analyses
Genes (6): COL20A1 CPS1 GNB1 GRIN3A GRK6 PRLR

Column: elife-87751-fig1-data2.xlsx-16a_v_14a-Unnamed_17
Caption: Seasonal MBH gene ontology analyses
Genes (5): CCL26 CPS1 GNB1 GRIN3A SIAH2

Column: elife-87751-fig1-data2.xlsx-14a_v_12a-Extended_Data_Table_2_-_MBH_14a_v_12a_GO_Pathways
Caption: Seasonal MBH gene ontology analyses
Genes (509): AADAT ABCA13 ABCB5 ABCC3 ABCG2 ABHD12B ABI3 ACSM5 ACTR5 ADGRG6 AFG2B AGAP3 AGMO AGR3 AK5 AKNA ALDOA AMMECR1 ANKFN1 ANKLE1 APBB1IP APCDD1L AQP7 ARHGAP36 ARHGEF2 ARMH1 ARMH3 ARMH4 ASAP3 ATAD2 ATF7 ATP10D ATP12A ATP6V0A1 ATP8A2 ATP8B3 AURKB BARHL1 BBS4 BCL6 BEND4 BMF BMP4 BRI3BP C10orf67 C12orf75 C15orf62 C17orf58 C1QTNF4 C1orf174 C22orf39 C4A C8orf48 CA14 CACNB2 CAPN6 CARD8 CARMIL3 CARS2 CAVIN3 CCDC166 CCK CCM2L CCN5 CCNL1 CCNL2 CCR2 CD1B CD247 CD274 CD3E CDC27 CDC45 CDK1 CDK14 CDK19 CDK7 CDKL5 CELF1 CENPQ CEP19 CERS3 CFAP144 CFAP52 CFAP54 CGAS CGREF1 CHADL CHDH CHRNB3 CHSY3 CIBAR1 CIMIP5 CLBA1 CLK2 CMBL CMKLR2 CMPK2 CMTR1 CNPY2 CNTD1 COA4 COL15A1 COL17A1 COMMD3 CORO1B CPED1 CRHBP CRISPLD2 CROCC CSRNP1 CSTA CTNNA2 CYSLTR1 CYTL1 DAAM2 DAB1 DAB2IP DCX DEAF1 DEFB4A DEXI DHDH DIPK2A DIRAS2 DLG5 DLGAP3 DMAC2L DMBT1 DNAH5 DNAJC15 DNAJC25 DNMBP DOCK8 DPH6 DRD2 DSE DUS3L DUSP5 DYDC2 DYNLT5 EDNRB EFCAB5 EHHADH ELAVL4 EMID1 ENGASE ENTPD1 ENTPD8 EPHA5 EPYC ERBB3 ESYT1 EZH2 F13B FAM124B FAM131B FAM221A FARP2 FARS2 FASLG FBLN7 FBP1 FBXL20 FERMT1 FES FGF5 FGF7 FGFR4 FGG FHOD1 FKBP5 FLNA FLRT3 FRMD1 FSHR FUZ FXYD2 FZD4 GABRP GALNT15 GATAD2B GDA GEMIN2 GFAP GGACT GJB2 GLI3 GLRA3 GLYCTK GMNC GPATCH11 GPHB5 GPIHBP1 GPR19 GPR4 GPR52 GPR88 GRHL1 GRHL3 GRIA3 GRID2IP GTF2A2 GTSE1 GUCY2D HAUS8 HAVCR1 HBA1 HCN3 HELB HEPH HES4 HNF4G HS3ST1 HSPH1 HTRA2 HYKK IFNLR1 IFT43 IGBP1 IGFBP4 IGFN1 IGLL1 IKZF1 IL13RA2 IL17RD IL18R1 IL18RAP INPP5D IPO8 IQCM IRAG1 IRF6 ITGB4 JUN KCNAB2 KCNE4 KCNK4 KCNK9 KIFBP L3MBTL1 L3MBTL4 LCP2 LDHD LDLRAD4 LHX1 LIN9 LINS1 LPAR3 LPCAT1 LPIN1 LRCH1 LRP1B LRP4 LRRC20 LRRC34 LRRC47 LRRC72 LRRC75B LURAP1L MAN2A1 MAPK8IP3 MAX MBL2 MCAM MCM10 MEP1A MERTK MGMT MGP MICALL2 MINDY1 MLIP MLN MMP11 MOG MOGS MSH2 MTMR3 MXD1 MYBBP1A MYBPC3 MYO6 MYO9A MYOZ2 MYPN NAA30 NALF2 NARS2 NATD1 NAV1 NCF4 NCOR1 NCSTN NECAB1 NECAB2 NEDD4L NEU3 NLRX1 NOD1 NOXA1 NPFF NPY2R NR4A2 NRAP NRARP NT5E NUP43 NYX OGFOD2 OMG ORC1 OSGIN1 P2RY12 P2RY14 P3H1 P4HA1 PAIP1 PAK4 PAM PAQR3 PARP14 PARP8 PAXBP1 PCBP3 PCOLCE2 PCSK9 PDE4D PDIA5 PDP2 PDYN PGM3 PGPEP1 PGPEP1L PHEX PI16 PIEZO1 PIGP PIH1D2 PIMREG PKP2 PLA2G10 PLA2G15 PLB1 PLP1 PMP22 PNPLA6 POGLUT3 POLN POT1 POU2AF1 PPIG PPP1R14C PPP1R21 PRICKLE4 PRKDC PRMT9 PRR5L PSMD2 PTH2R PTHLH PYGB QNG1 QRFPR R3HCC1L RAB11FIP1 RAB38 RAB3B RAD21 RAD51 RASD1 RBL1 RBM44 RBM47 RCSD1 RD3L REC8 REEP3 RFT1 RGS11 RGS19 RHOBTB1 RILP RIMBP3C RIOK2 RIPK3 RIPK4 RNF11 RNF122 RNF144B RNF8 RNFT2 RPGRIP1L RTN4RL2 RUMY1 RUNX2 S100A1 SALL1 SAMSN1 SATB1 SBF1 SCUBE2 SCUBE3 SEMA3A SEMA3F SEPTIN9 SESN2 SESTD1 SETD4 SFI1 SH2D6 SH3TC1 SIAH3 SIMC1 SKAP1 SLC13A5 SLC17A5 SLC25A22 SLC28A3 SLC2A12 SLC35E2B SLC35F2 SLC4A1 SLC66A3 SMARCD3 SMDT1 SPATA16 SPG21 SPICE1 SRBD1 SRP54 SSTR1 STKLD1 SULT1C3 SYNJ2 SYPL2 SYT15 SYTL1 TAC1 TANC2 TC2N TCERG1 TCP11X2 TDRD5 TEKT2 TELO2 TF TFAP2B TFPI THAP8 TJP2 TLCD3B TLL2 TMC1 TMC7 TMEM116 TMEM125 TMEM216 TMEM255B TMEM82 TMEM87B TMLHE TMPRSS13 TMPRSS6 TOB1 TOGARAM2 TOR1AIP2 TP53I3 TP73 TPST2 TRA2A TRAF3IP3 TRIM29 TRIM65 TRNP1 TSEN2 TSEN54 TSPAN19 TTR TUBE1 TXNRD3 UCK1 UIMC1 UNC13D UPP2 USH2A USP24 USP35 USP51 VIL1 VPS29 VSTM5 WDFY4 WDHD1 WDR19 WDR45 WDR75 WT1 XDH XKR5 XKRX XXYLT1 ZBTB6 ZC2HC1C ZFP2 ZNF638 ZNF711 ZNF76 ZRANB3

Column: elife-87751-fig1-data2.xlsx-14a_v_12a-Unnamed_12
Caption: Seasonal MBH gene ontology analyses
Genes (12): BMP4 CD247 CDK1 CHRNB3 DNAH5 FASLG FZD4 JUN MYO9A NCSTN RGS11 XDH

Column: elife-87751-fig1-data2.xlsx-14a_v_12a-Unnamed_13
Caption: Seasonal MBH gene ontology analyses
Genes (12): CHRNB3 DUSP5 ERBB3 FZD4 GDA JUN KCNK9 KIFBP RGS19 SMARCD3 TLL2 TP73

Column: elife-87751-fig1-data2.xlsx-14a_v_12a-Unnamed_14
Caption: Seasonal MBH gene ontology analyses
Genes (10): ATF7 CHRNB3 CTNNA2 GTSE1 JUN LCP2 MYO6 NT5E PYGB TP53I3

Column: elife-87751-fig1-data2.xlsx-14a_v_12a-Unnamed_15
Caption: Seasonal MBH gene ontology analyses
Genes (10): BMP4 CCR2 CDK1 CHRNB3 CTNNA2 DRD2 FLNA JUN MAX XDH

Column: elife-87751-fig1-data2.xlsx-14a_v_12a-Unnamed_16
Caption: Seasonal MBH gene ontology analyses
Genes (6): BMP4 CACNB2 CD3E DRD2 LRP1B TP73

Column: elife-87751-fig1-data2.xlsx-12a_v_10a-Extended_Data_Table_2_-_MBH_12a_v_10a_GO_Pathways
Caption: Seasonal MBH gene ontology analyses
Genes (582): A2M ABCB5 ABCC10 ABCC3 ABHD3 ABI3 ACAP2 ACOD1 ACP5 ACSM5 ADGRB2 ADO ADRA1D AFG2B AFTPH AGO3 AGTR1 ALG1 ANKFN1 ANKRD55 AP4M1 APOF APPL1 AQP7 ARHGAP15 ARHGAP36 ARHGAP8 ARHGEF39 ARL2 ARPP21 ARR3 ARSJ ARX AS3MT ASAP3 ASB10 ASB7 ATAD2 ATE1 ATP6V1B2 ATP8A2 AVPR2 AXL BAK1 BBLN BBOF1 BCORL1 BMF BMP4 BTN1A1 C12orf57 C15orf62 C17orf58 C1QTNF12 C1orf53 C22orf39 C2orf76 C4A C7 CA6 CACNA1C CALML3 CAPRIN2 CAPSL CARD19 CARMIL2 CASP10 CASP7 CCAR1 CCDC141 CCDC73 CCM2L CCND2 CCNJ CCNL2 CCR2 CCS CCSER2 CD200 CD244 CD3E CDC42BPB CDC45 CDCA2 CDCA4 CDIN1 CDK1 CDK14 CDK5R2 CELSR3 CENPE CENPQ CEP57 CEP63 CEP85 CERKL CFAP161 CFAP96 CGA CGN CHAC2 CHCHD5 CHRD CHST3 CLIC3 CLK2 CNTD1 COL16A1 COL26A1 COL6A1 COMMD2 COX18 COX7B CPEB1 CPED1 CRHBP CROCC CRTAC1 CRTC1 CSRNP1 CSTA CTNND2 CTPS2 CUBN CYRIA DAB2IP DAW1 DBF4B DCAF11 DCLK1 DCTN4 DENND1A DGKB DIP2C DLG5 DLGAP1 DLL4 DMTN DNAJB1 DOCK5 DRAM1 DRD1 DUS3L DUSP12 DUSP5 E2F7 ECT2 EFCAB5 EIF3L ELAPOR1 ELFN2 ELMOD3 ELOVL5 ENO2 EP400 EPG5 ERBB4 ERC2 ERG ERMARD ESCO2 ESRP1 ETNPPL ETV7 EXD1 EXOC8 EXTL3 EYA1 EYA2 EYA4 F13B FAM131B FAM222A FAM237A FAM76A FARP2 FBLIM1 FBLN7 FEM1C FES FGF13 FHOD1 FHOD3 FNDC7 FRMD3 FSD2 FTO FUBP3 GABRP GATA5 GDPD1 GFAP GJA9 GJC3 GK5 GLRA2 GLTP GNA14 GNGT2 GPATCH2L GPRIN1 GPSM2 GRHL2 GRHL3 GRID2IP GRIP1 GSDMA GSG1L GSN GSTCD HACD1 HBA1 HEATR1 HFM1 HGH1 HNF4A HNRNPD HSPA2 HSPB9 HTRA2 HYKK IFFO1 IGFALS IGLL1 IL11RA IL13RA2 IL17RD IL18R1 INTS4 INTU IPMK IRF6 ITGB4 KANSL3 KCNA3 KCNE2 KCNE4 KCNJ8 KCNK4 KCNK9 KDF1 KDM6A KIF14 KIF23 KIFC1 KIFC2 KLF10 KLHL8 KLHL9 KLKB1 KPNA3 LAMB1 LAS1L LATS1 LCP1 LDLRAD4 LGR5 LHX1 LHX4 LIM2 LIN28B LINS1 LPAR6 LPIN1 LRIF1 LRIG2 LRP1B LRP2BP LRP4 LRPPRC LRRC32 LTAP1 LY96 LYN LYPD6B MAP3K2 MATCAP2 MBTPS2 MCMDC2 MDH2 MED19 MEI1 MGRN1 MGST2 MICALL2 MIPOL1 MITF MKX MLIP MMACHC MOGS MOXD1 MRPL27 MUC2 MVD MYH15 MYH7 MYO3A NAA30 NADK NAE1 NARS2 NBEAL2 NCF4 NCOR1 NDUFAF6 NDUFB2 NDUFS3 NECAB1 NEDD8 NEU3 NEU4 NIF3L1 NIM1K NKRF NOD1 NOTUM NPHP3 NPSR1 NQO2 NR4A2 NR5A2 NRARP NT5DC1 NUCB2 NUDT13 NUP153 NYX OLA1 ORC2 ORC4 OSMR OTOGL OVCH1 P2RX6 P2RY12 P2RY13 P4HA3 PAK4 PAK6 PALM PAM PARN PASD1 PCGF6 PDE4C PDLIM1 PFDN2 PGAP6 PGM1 PHRF1 PIF1 PIK3AP1 PIK3CD PIK3R5 PIMREG PLA2G4B PLAGL1 PLB1 PLBD1 PLCB4 PLCD3 PLEKHG3 PLIN1 PNLDC1 PNPLA6 POFUT1 POLD3 POLL PP2D1 PPIL1 PPP1R12A PPP1R21 PPP1R42 PRC1 PRDM2 PRKAG2 PRKDC PSMD3 PSMG2 PTCHD4 PTHLH PTPN21 PTX3 PWWP2A PXDN QTMAN R3HDM1 RAB11FIP1 RAB37 RAP2B RASGRP1 RBL1 RBM47 RBP1 RCSD1 REEP3 RFXAP RGS1 RGS22 RHBDF2 RHEB RIC8A RILP RIOX1 RNF111 RNF122 RNF144B RNFT2 ROMO1 RPL22 RPL23A RPL7 RPRD1B RUNDC3B S100A12 S100A16 SAMD8 SARS2 SAXO2 SCUBE2 SCUBE3 SEC61G SEMA3F SEPTIN9 SERTAD4 SFT2D3 SGCA SGPP2 SH3TC2 SHE SHOC1 SIPA1L1 SIRPA SLC17A5 SLC18B1 SLC24A5 SLC25A36 SLC25A38 SLC25A47 SLC2A1 SLC2A12 SLC34A2 SLC35E2B SLC4A1 SLC4A5 SLC66A2 SLC6A9 SLC75A1 SLC9D1 SLCO1C1 SLIRP SLN SLX4 SMAD3 SMARCD3 SMC2 SMCO3 SMG6 SMPD3 SNX16 SP9 SPICE1 SPNS3 SPRY3 SPSB4 SRGAP1 SRSF4 SRXN1 STRA6 STX3 SVIP SYPL2 SYT15 SYT9 TAF1C TAF2 TAF4B TAX1BP1 TBC1D14 TBC1D32 TBC1D5 TBL2 TBX5 TCF7L1 TCN2 TCP11X2 TDRKH TEK TENT4A TESMIN TFAP2B TFCP2L1 TG TGDS TGFB1I1 TGM6 THG1L THOC5 THSD7B TJP3 TLE1 TMCC1 TMED3 TMEM192 TMEM255B TMEM26 TMEM268 TMEM40 TMEM69 TMLHE TMPRSS11D TMPRSS11F TMPRSS13 TMPRSS6 TMPRSS7 TNFRSF6B TNNT3 TOB1 TOGARAM2 TOMM22 TOMM70 TP53I3 TP73 TRAFD1 TRIM24 TRMT10C TRNT1 TRPS1 TRPV1 TSHZ3 TSNAXIP1 TSPAN14 TTC29 TTK TUB TUSC2 UBASH3A UBE2F UBXN11 UNC80 UNC93A UNG USH1C USH2A USP38 USP4 USP51 VCL VLDLR VSTM5 WASF1 WASHC5 WDR19 WDR27 WDR4 WDR45 WDR5B WDR77 WDR81 WDR88 WEE2 WNK4 XDH XK XKR5 XKRX XPO1 XPOT YTHDC2 YTHDF2 ZBTB17 ZBTB32 ZC3H12D ZNF302 ZNF395 ZNF467 ZNF592 ZNF638 ZNF687 ZNF746 ZNF827

Column: elife-87751-fig1-data2.xlsx-12a_v_10a-Unnamed_12
Caption: Seasonal MBH gene ontology analyses
Genes (10): ARHGAP36 BMP4 CACNA1C CALML3 CDK1 COL6A1 DLL4 ERBB4 PLCB4 RBL1

Column: elife-87751-fig1-data2.xlsx-12a_v_10a-Unnamed_13
Caption: Seasonal MBH gene ontology analyses
Genes (10): ADGRB2 ARR3 CACNA1C COL6A1 DAB2IP GPSM2 MYH7 PIK3CD PLCD3 TP73

Column: elife-87751-fig1-data2.xlsx-12a_v_10a-Unnamed_14
Caption: Seasonal MBH gene ontology analyses
Genes (12): ARHGAP8 ARR3 CACNA1C GPSM2 LAMB1 MYH7 PIK3CD PIK3R5 PLCD3 RASGRP1 SLC2A1 TP73

Column: elife-87751-fig1-data2.xlsx-12a_v_10a-Unnamed_15
Caption: Seasonal MBH gene ontology analyses
Genes (10): CGA DRD1 KCNK9 PIK3CD PIK3R5 PLCD3 SMARCD3 STX3 TEK VCL

Column: elife-87751-fig1-data2.xlsx-12a_v_10a-Unnamed_16
Caption: Seasonal MBH gene ontology analyses
Genes (11): ARHGAP8 CACNA1C COL6A1 GNGT2 MYH15 PIK3CD PIK3R5 PRKAG2 STX3 TGFB1I1 TLE1

Column: elife-87751-fig1-data2.xlsx-12a_v_10a-Unnamed_17
Caption: Seasonal MBH gene ontology analyses
Genes (13): ADRA1D ARHGAP15 CACNA1C GNGT2 MYH7 PIK3R5 PLA2G4B RGS1 SLC2A1 SPRY3 STX3 TCF7L1 TGFB1I1

Column: elife-87751-fig1-data2.xlsx-12a_v_10a-Unnamed_18
Caption: Seasonal MBH gene ontology analyses
Genes (8): CACNA1C CDK1 COL16A1 GNGT2 MYH15 RGS1 SRGAP1 STX3
